Paper: PMC11442245
Gene lists read by software from the paper's tables and supplementary files (Rummagene). Names were converted to human gene symbols, whatever the organism studied; row order is not kept.

Column: DataSheet2.xlsx-DEGs_in_TCGA-SKCM-DEGs_between_CITPG-high_and_CITPG-low_groups_in_the_TCGA-SKCM_cohort
Genes (376): TNFAIP2 TMSB4X VOPP1 CCDC88B KRT6B SLAMF7 BASP1 IKZF1 LILRB2 PLAAT4 C2 IL12RB1 CD8B TNFSF10 GIMAP7 SIGLEC1 PILRA CXCL9 GZMM OR2I1 SPN SP140 SLC40A1 HLA-B CR2 CD6 GIMAP6 PIM2 HLA-DOA LGALS9 CD72 NCF2 HSD11B1 NFAM1 SEL1L3 LAX1 MNDA CLIC2 CCR2 TNFRSF1B SCIMP HLA-DQA1 CHI3L1 PDCD1 PTAFR PYHIN1 C1QB LOC102723407 MAP4K1 TYMP SASH3 C3AR1 BIN2 GBP2 CLEC10A IL7R CCL5 P2RY8 SRGN GZMA AIF1 LILRB1 TIPE2 SELPLG HLA-DOB FPR3 SIGLEC14 PRDM1 CD53 CD247 PRF1 DOCK8 SELL CCR1 HLA-E NCF1 SYK GIMAP8 SAMD9L CTSW HLA-DQB2 GIMAP2 SUSD3 TMEM176B OAS2 APOL1 CD300A FBP1 IDO1 PLA2G7 SLA2 PSMB10 TCL1A LILRB4 IL4I1 CD37 IGSF6 VPREB3 GZMH NKG7 HLA-DRB5 CSF2RB GPR171 SERPINB9 IRF1 CD7 IL18BP SPRR1B TNFSF13B HLA-C CD19 FERMT3 DEF6 GBP4 CD14 SAMHD1 NLRC5 CD96 CD180 CLU IL2RG ARHGDIB LCP2 HAVCR2 FMNL1 MPEG1 DOK2 CCR7 HK3 SNX20 BTK DOCK2 FCER2 FOLR2 LCP1 NCF4 CORO1A IL2RB CD86 TAGAP SPI1 BTG2 ITM2A HCLS1 WAS CCR5 LAT2 CMKLR1 MMP9 GZMK POU2AF1 PRKCB NCOR2 EPSTI1 TRIM22 SLAMF1 PPP1R16B GBP1 CD69 MS4A1 HSH2D FGL2 CD2 ABI3 CXCR6 LSP1 SLAMF8 IRF8 CD8A IGLL5 CD3E TOX2 AOAH IL21R STAT1 TRAF3IP3 RASSF5 XCL2 PTK2B MYO1G CXCL13 SERPING1 KRT14 SIRPG HLA-DQA2 CD300LF BIRC3 IGL C1R CSF1R HLA-DRB1 C1QC HFE LYZ GNLY DENND2D CXCL10 MS4A6A CD3G CCND2 ACSL5 ITGB2 INPP5D ARHGAP30 CARD11 SIGLEC10 FCMR SLCO2B1 XBP1 RAC2 ALOX5AP PLEK CD79B GCH1 CD84 C3 HLA-DRA LGALS2 FYB1 SLAMF6 FASLG CD5 C7 WARS1 VCAM1 MS4A4A GMFG RARRES1 P2RY10 LY86 TMC8 SPOCK2 KRT16 RASSF4 SECTM1 VSIG4 VSIR SOCS1 NCKAP1L LTB ARHGAP25 ITK JSRP1 FDCSP ARHGAP9 SIT1 LYN LIMD2 B2M SLA TIGIT SLC7A7 IFI27 TAP1 KRT5 SLC38A1 LRRC25 MARCO CD52 C16orf54 C1S GBP5 LOC102724971 CD74 DEPP1 EVI2B DOK3 DERL3 C1orf162 IL18 IKZF3 PSMB9 PSTPIP1 ALOX5 BATF CCL21 GZMB S1PR4 TNFRSF17 PTPN6 ZAP70 AKNA VAV1 CYTH4 SLC15A3 UBE2L6 CD27 LCK FGR SERPINA1 FCER1G CIITA PLA2G2D RCSD1 MFNG IL10RA HLA-F FCGR3A MZB1 EBI3 TBC1D10C TENT5C CST7 ACAP1 CCL19 CXCL12 ETV7 MYO1F APOL6 CD38 PTPRC GIMAP4 UBA7 CCDC69 JCHAIN HLA-DMA PIK3AP1 UCP2 CCL2 CXCR3 APOBEC3G CCL8 SEPTIN6 SH2D1A PTPN7 TGM2 APOL3 BST2 SAMSN1 HCK TOX APBB1IP CYTIP CALHM6 DUSP2 RHOH ATP2A3 PCED1B HLA-DPB1 CCL4 CXCL11 TYROBP CD163 CCL4L2 SEPTIN1 IL32 CTSS RASAL3 GPR183 LST1 ADAMDEC1 LAPTM5 FGD3 SKAP1 HLA-DMB C1QA CD48 KRT17 JAK3 CD40 ITGAL ADA2 CD3D CD4 CXCR4 CD79A RNASE6 LAG3 HLA-DPA1 CYBB KRT6A S100A7 DENND1C HLA-DQB1 TMEM176A LAIR1

Column: DataSheet2.xlsx-TCGA_Unicox-Prognosis-associated_DEGs_in_the_TCGA-SKCM_Cohort
Genes (345): PDCD1 LILRB2 BIN2 CD8A GIMAP6 CD19 S1PR4 CCL19 GCH1 LAPTM5 CTSS HLA-B SYK SLC7A7 IL12RB1 IDO1 SIGLEC1 ETV7 GPR171 FERMT3 IFI27 CD84 OAS2 TCL1A NCF4 CCL4 LAG3 MNDA APBB1IP SPN CCDC88B BST2 KRT6A CXCR4 ATP2A3 NCKAP1L LAIR1 SELPLG CYTH4 CYTIP LILRB1 ITGB2 TNFAIP2 TIGIT TMEM176A PTPRC FASLG EPSTI1 MAP4K1 LYN CD52 SECTM1 CYBB IRF1 SLA CARD11 PRF1 IL2RG CD96 C3AR1 GZMH TMC8 HLA-C BASP1 HSD11B1 PLA2G7 PLA2G2D SLAMF7 CD300A GZMK ARHGAP9 HFE FGR SH2D1A PTPN7 LAX1 MFNG C1S DENND1C TOX PTAFR FCER1G PPP1R16B CD48 HLA-DOB HCK UBA7 CD53 HLA-DMB MARCO PYHIN1 SNX20 SIGLEC10 CD14 ITGAL GIMAP7 VAV1 CCR2 IGSF6 C3 CD72 NCF1 FCGR3A LTB CD163 CD37 HLA-DRB1 APOL1 SIT1 CCL8 RCSD1 KRT5 SERPINA1 SELL SPRR1B NLRC5 ARHGAP25 CXCL9 C1orf162 CCR5 CD6 ZAP70 PILRA GMFG ITM2A NFAM1 SAMD9L IL32 C1R APOL6 PRDM1 VSIG4 CCND2 FGD3 TAP1 RASSF4 ADAMDEC1 ITK LGALS2 SPOCK2 AOAH RASSF5 XCL2 DOK3 RNASE6 FMNL1 RARRES1 SIRPG CSF1R B2M HLA-DQB2 SLC15A3 SPI1 HLA-DQA1 HLA-DRA TNFSF13B CLIC2 MYO1F IKZF1 HLA-F PTK2B HLA-DMA SEL1L3 SERPINB9 AKNA GIMAP2 PSMB9 DOK2 NCF2 SASH3 CD2 GZMB GNLY MMP9 LYZ DEF6 SOCS1 TRIM22 C1QB SLC40A1 CXCR3 CD4 TRAF3IP3 RHOH HLA-DQA2 ALOX5 IL7R HK3 BTK CD74 CD27 LILRB4 GBP1 VCAM1 JSRP1 SLA2 GIMAP8 MS4A1 TNFRSF17 TMSB4X HLA-E LCK C1QA JAK3 CD40 MPEG1 MS4A6A PIK3AP1 TNFSF10 IL2RB FOLR2 KRT17 ARHGAP30 TGM2 SLC38A1 DENND2D CCL5 PSMB10 CD7 WAS CD300LF CCL4L2 RASAL3 IL21R LCP1 CLEC10A TNFRSF1B GBP5 FPR3 TIPE2 UBE2L6 CD180 CMKLR1 CCR1 HLA-DOA ABI3 GZMM ACSL5 STAT1 CD38 CCR7 LY86 SLAMF1 DOCK8 IRF8 RAC2 INPP5D SRGN GBP2 HAVCR2 GBP4 CHI3L1 CD3E HLA-DPA1 CD5 TOX2 MS4A4A AIF1 GPR183 EBI3 TYROBP SUSD3 PIM2 NKG7 EVI2B DERL3 PRKCB VOPP1 HLA-DRB5 PSTPIP1 KRT16 CD3G HLA-DPB1 PLEK LGALS9 P2RY10 CD86 CXCL10 LAT2 CD8B TMEM176B HCLS1 KRT14 XBP1 SP140 IL18 IKZF3 P2RY8 ARHGDIB IL18BP C1QC SLCO2B1 FGL2 CTSW SAMSN1 GZMA SERPING1 SAMHD1 DUSP2 CCDC69 TAGAP LCP2 POU2AF1 SLAMF8 CD3D IL4I1 C16orf54 LRRC25 TBC1D10C BTG2 GIMAP4 LST1 CSF2RB TYMP CIITA SLAMF6 CXCL11 CD69 CD79A BIRC3 C2 CST7 SIGLEC14 FBP1 ALOX5AP CXCL12 HLA-DQB1 CD247 PTPN6 CCL2 HSH2D CORO1A S100A7 DOCK2 IL10RA CXCR6 LSP1 UCP2 CXCL13 APOBEC3G SKAP1 APOL3 ACAP1 KRT6B MYO1G

Column: DataSheet2.xlsx-GSE22153_Unicox-Prognosis-associated_DEGs_in_the_GSE22153_cohort
Genes (142): HLA-DRA TNFAIP2 HLA-DPB1 HLA-DMB FGL2 ITK SLAMF7 CD6 CD27 CD79A LAX1 BIN2 HLA-C TAGAP SKAP1 ARHGAP25 SH2D1A CD69 HLA-DQA1 GBP1 SELL CXCL13 CCR2 CD247 CD3E OAS2 MS4A1 TRIM22 HLA-DPA1 C1S IRF1 IL18 PYHIN1 IL32 CD19 DUSP2 TAP1 CD5 LGALS2 PTK2B P2RY10 POU2AF1 CD8A HLA-E PSMB9 CIITA ZAP70 SIRPG XBP1 IL2RB HSD11B1 CXCL12 GBP2 IL2RG CD74 DENND2D CLIC2 SLC38A1 CD3G B2M CXCR6 CXCL9 CLEC10A HLA-DQA2 IRF8 GIMAP6 MNDA CXCL10 PIM2 SAMD9L LTB GZMA MAP4K1 HLA-DOA CD2 STAT1 GBP5 CARD11 FGD3 BTG2 ARHGAP9 ATP2A3 C3 VSIG4 GZMH CTSW LCK SOCS1 FASLG ITGAL CCL19 PSTPIP1 SPOCK2 ITM2A SUSD3 CD40 PPP1R16B DEF6 CD7 HLA-DQB2 P2RY8 HLA-F GIMAP4 SLA2 SLAMF6 PRDM1 HSH2D GBP4 TNFSF13B APOL3 GPR171 TOX CD48 RCSD1 TRAF3IP3 ARHGAP30 HLA-DMA ADAMDEC1 CCR7 CXCR3 CCL5 MFNG HLA-DQB1 CD96 CCND2 TBC1D10C HLA-DOB HLA-B VCAM1 GIMAP7 TNFSF10 HFE CXCL11 SERPING1 GNLY GZMK SLAMF1 PRF1 CCL21 EPSTI1 NKG7 PDCD1

Column: DataSheet2.xlsx-GSE54467_Unicox-Prognosis-associated_DEGs_in_the_GSE54467_cohort
Genes (136): SLC7A7 C1QA HAVCR2 SLCO2B1 HFE IL18BP CTSS BATF PRF1 SLAMF8 IRF1 LAT2 FCER1G HCK SAMSN1 CD38 ARHGAP25 CD74 C1orf162 MARCO HLA-DPA1 IRF8 APBB1IP APOL3 RNASE6 CD84 CD52 GBP5 HCLS1 CCL8 HLA-DMA CXCL10 HLA-DRA UBE2L6 TAP1 IL2RB ITGB2 SLAMF7 WAS SLC15A3 GIMAP6 LAPTM5 CCL2 ALOX5 IGSF6 GNLY TYROBP PLA2G7 UCP2 CSF1R CYBB NCF4 HLA-DOA ADAMDEC1 PIM2 HSD11B1 CD8A DOCK2 CD72 RASSF4 HLA-DPB1 LILRB2 IL10RA HLA-DMB CD14 LAX1 GZMA HK3 GIMAP4 GBP1 PTAFR CCL19 HLA-DQA1 TNFRSF17 MS4A6A CMKLR1 IL4I1 CD300A APOL1 CCL5 VAV1 SLA HLA-B HLA-E TGM2 TNFSF13B TNFSF10 GCH1 MPEG1 CD86 CD163 PTPRC CXCL12 EPSTI1 LYN C1QC CD53 LCP1 RARRES1 SLAMF6 TAGAP SYK PTPN6 CD4 VSIG4 CXCL13 ARHGAP30 LAG3 SOCS1 CCR1 SRGN LST1 SLAMF1 TNFAIP2 CXCL9 PILRA PLEK LILRB4 C1QB CD40 C3AR1 JSRP1 AOAH AIF1 RASSF5 FBP1 XBP1 SERPINA1 GZMB CD300LF LYZ CXCR6 SIGLEC10 NKG7 BTK MYO1F

Column: DataSheet2.xlsx-GSE65904_Unicox-Prognosis-associated_DEGs_in_the_GSE65904_cohort
Genes (246): CD6 TMEM176B PRDM1 FGD3 HSD11B1 SASH3 WAS IGSF6 CD5 B2M LGALS2 CCL4L2 SERPINA1 SELPLG LST1 PIK3AP1 DOK2 HLA-DQA2 CXCL10 IL10RA ABI3 LAG3 GNLY SLAMF7 GIMAP7 IDO1 DOCK8 HFE VAV1 PTPN6 CCL8 HLA-DOA CD3E CD3G PSMB10 GZMA PIM2 LAX1 CD48 LILRB4 HLA-DQB1 FCER1G GIMAP2 PSTPIP1 CCL5 FOLR2 PSMB9 HLA-C NKG7 HLA-E ARHGAP9 DEF6 BTK GBP2 IL2RB C3AR1 IKZF3 CST7 C1QB NCF4 CTSS CXCR6 APOL6 HCLS1 GIMAP4 MS4A6A SAMSN1 CD300LF CXCR4 CXCL13 TAP1 HLA-DQA1 LILRB2 CCR7 SIRPG EVI2B CD38 ARHGAP25 PYHIN1 PDCD1 NLRC5 FASLG CD40 XBP1 RCSD1 PTPN7 APOBEC3G CSF1R IRF1 C1orf162 RASSF4 GZMH TNFSF13B IL18BP IL4I1 UBE2L6 MYO1F CCR2 SIGLEC10 C1QA DOCK2 PLEK CIITA ITGB2 CD74 GCH1 CD247 ARHGAP30 HSH2D SLC7A7 EPSTI1 CYBB SRGN HLA-DPB1 NCKAP1L TIPE2 IKZF1 RASSF5 TYMP CORO1A PRF1 CTSW CD8A HLA-DMB TRAF3IP3 SELL MS4A1 CXCL11 SPOCK2 GBP5 C2 ARHGDIB CD52 CYTH4 CCL2 ATP2A3 P2RY10 CD86 MFNG C1QC CD96 IL7R HLA-B BTG2 CD37 HLA-DMA HCK LY86 CYTIP ZAP70 INPP5D LILRB1 PILRA SLA CARD11 LTB HAVCR2 LCK TNFSF10 LYN UBA7 GBP1 GBP4 AIF1 TRIM22 KRT6A HLA-DPA1 CMKLR1 CXCL9 AOAH APOL3 LCP2 FERMT3 CD53 CD27 CD3D ACSL5 CD163 ALOX5 SP140 SLAMF8 SPI1 SLAMF6 SLA2 CD2 ITK SEL1L3 ETV7 IL32 MPEG1 HLA-DRA CD69 IRF8 SH2D1A TYROBP GIMAP6 ALOX5AP HLA-F IL12RB1 RASAL3 CD19 LGALS9 ACAP1 CLEC10A FGL2 CD84 CCDC69 CLIC2 GMFG DENND2D CCL19 DENND1C GIMAP8 ITGAL GZMK LYZ PLA2G2D SAMHD1 NCF1 PLA2G7 SYK LAPTM5 SKAP1 SLCO2B1 MAP4K1 LCP1 MNDA NCF2 GZMB SLC40A1 FBP1 CD72 IL2RG RAC2 STAT1 RNASE6 ADAMDEC1 CD4 CD79A HLA-DQB2 CD14 SUSD3 PTPRC MS4A4A CD8B UCP2

Column: DataSheet2.xlsx-Prognostic_DEGs-Shared_prognosis-associated_DEGs_across_4_cochorts_TCGA-SKCM_GSE22153_GSE54467_GSE65904
Genes (44): HLA-DMB GIMAP6 PRF1 CXCR6 IRF1 SLAMF7 GBP5 HFE PIM2 GBP1 HLA-E CD74 LAX1 TNFSF13B NKG7 CCL19 HLA-DPB1 HLA-DRA GNLY XBP1 TNFSF10 CD8A HLA-DMA CXCL9 SLAMF6 EPSTI1 HLA-B CXCL10 TAP1 IL2RB CD40 GZMA CCL5 ARHGAP30 HLA-DQA1 APOL3 ADAMDEC1 CXCL13 GIMAP4 IRF8 ARHGAP25 HLA-DOA HLA-DPA1 HSD11B1
